Paper: PMC10895801
Gene lists read by software from the paper's tables and supplementary files (Rummagene). Names were converted to human gene symbols, whatever the organism studied; row order is not kept.

Column: 12864_2024_9990_MOESM8_ESM.docx-0-Nearest_Gene
Genes (18): BLK CDH19 CLDN16 DAB1 DENND1A GSDMA HACD2 IRF1 KRR1 LARP1 LRRTM4 PIRT RPA1 TMEM192 TMEM255B UST XBP1 YAP1

Column: 12864_2024_9990_MOESM10_ESM.docx-0-Nearest_Gene
Genes (11): ADCY1 CACNA2D3 DENND1A DEUP1 ERBB4 FAM124B FSHB GATA4 LBH MAML2 NFIB

Column: 12864_2024_9990_MOESM11_ESM.docx-0-Nearest_Gene
Genes (16): AOPEP DENND1A ERBB4 FSHR HMGA2 INSR KRR1 LHCGR MAPRE1 PLGRKT SOD2 THADA TOX3 WWTR1 YAP1 ZBTB16
